Source: Rummagene, which extracts columns of genes from supplementary tables. Genes are given as human symbols even where the study used another organism, and not in the table's order.

Genes (22): HAPLN1, ZFYVE16, PRKCA, SSBP2, RASGRF2, IDH3G, IRAK1, PSMB8, EDIL3, CAV1, XRCC4, MTUS1, AKR1C1, SLC19A1, DHFR, MSH3, ENO2, S100A4, ATP6AP1, DHRS2, CDH1, VNN1
Column: 1755-8794-1-35.nxml--Gene_Name
Caption: The expression profile of the 47,000 transcripts and variants included in the HG U**1**  mRNA levels and copy number determination of differentially expressed genes in HT29 MTX-resistant cellsS100A4ZFYVE16DHFRMSH3RASGRF2SSBP2XRCC4HAPLN1EDIL3PSMB8VNN1CAV1MTUS1AKR1C1ENO2DHRS2CDH1PRKCASLC19A1IRAK1IDH3GATP6AP1

Genes (252): ATF3, TAPBPL, PLIN2, CAV2, GBP1, RARRES1, FXYD3, SAMHD1, MSH3, GPC4, TRPV6, FUNDC2, NSDHL, ACTN4, TMEM167A, OASL, OSGIN2, DNAJA4, ANKS4B, HAUS7, CD200, CABLES1, TAP2, HMGB3, REPS2, DNAJC15, XRCC4, LRRC61, LGALS2, IFITM3, ZNF655, IFI27, IRAK1, FMR1, AGPAT5, ALDH1A3, GATA3, NETO2, GDI1, SLC19A1, ZDHHC2, CBLC, SRPK3, MUC13, FAM3D, BNIP3L, ATP10B, MYCL, ALPK3, CKMT1B, IFIT2, ASAP1, BGN, ENG, DSE, PSMB8, TXNIP, RASSF5, OAS2, TRIM7, ATF6, ANXA2R, SLC26A2, FRY, HYLS1, SSBP2, PDZK1, CASP2, RBMX, MAGEA6, RGCC, PI3, TMLHE, TCEAL3, CD99, ZCCHC9, SYTL5, BLVRA, MTMR1, CKMT2, KCNE3, KRT17, ARRDC4, VNN1, ARMCX4, YBX2, RPL10, TNFAIP3, LGR5, HAPLN1, CEACAM6, DHFR, INPP5D, ZFYVE16, PLD1, MECP2, CEACAM1, HPF1, TMPRSS2, IFITM1, AKR1C2, GRHL2, ASCL2, IDS, PARP14, IFI44, EDIL3, ITGA1, PELO, PPM1K, RPS23, ANXA13, RAD54B, GMDS, RSAD2, CYP2B6, AQP5, ALCAM, TNFRSF10D, NHSL1, TRIM34, AMPD3, LMO4, TAFAZZIN, OAS3, AKR1C1, ZNF609, PML, COCH, ALDH1A1, LANCL2, PTPN7, CRIPTO, PRKCA, CARD9, MYLK, IFI6, NNMT, SLC39A4, SLC7A6, ST7, ZDHHC4, BAAT, ZIC2, AGT, CPNE8, MCM4, PLCB4, HPDL, KLF12, CCL20, PRSS3, TM4SF4, ATG10, SSR4, CHST4, DHRS2, IRF9, CLEC3A, F8A1, WFDC2, NOX1, IFIT1, SCLY, S100A4, SEMA4G, NEBL, DKK1, SLC10A3, CLGN, EMD, SLC27A5, HLA-B, MAGEA3, AUTS2, BRCC3, PPP1R1B, PARP12, TOMM40, MCAM, LY6E, MX2, TWSG1, LAMC2, DUSP5, TICAM2, SERPINH1, CCN2, RASGRF2, ZNF302, ENO2, SOSTDC1, CAV1, MTUS1, IL1R2, HLA-G, CDH1, SESN1, PLAC8, TREX2, ATP6AP1, TRIP6, ZNF599, RARRES2, RNF24, PSMB9, PDZK1IP1, FAIM, FGF19, IFI16, SKAP1, PLTP, SLC38A5, DAPP1, LGALS9, IFIT3, OAS1, ASRGL1, TAGLN, NDRG1, DGAT2, UBE3C, ECI2, IDH3G, GPC1, SLC2A13, VGLL1, GALNT10, MX1, SERPINB9, TMEM132D, MVB12A, MSRA, NXPE3, CPVL, CYFIP2, GLIPR1, PIK3AP1, HLA-C, HEPH, DEPTOR, CISH, BST2, RPL5, TRIM22, GABRE, NMI, PLEKHA2, MYB, WWOX, STING1, CNTNAP2
Column: 1755-8794-1-35-S1.xls-Volcano-p_3c0_05-3fo_21C9A0_txt-Gene_Name
Caption: Quantification was carried out with GeneSpring GX software v 7.3.**1**  Additional file 1Table of genes differentially expressed by 3 fold. Excel file containing the list of 3-fold differentially expressed genes generated using GeneSpring software v 7.3.1. It includes the GenBank numbers of all genes, their respective common names and the associated description. The chromosomal localization of the 375 entries and the fold change values relative to the control are provided. A final column informing about one of the Gene Ontology categories to which the genes belong according to GeneSpring is included. The differentially expressed transcripts corresponding to open reading frames, transcribed sequences, cDNA clones or hypothetical genes were deleted  Click here for file

Paper: PMC2527490
